Paper: PMC12265239
Source: Rummagene, which extracts columns of genes from supplementary tables. Genes are given as human symbols even where the study used another organism, and not in the table's order.

Column: 12906_2025_Article_5018.nxml-Table_1-Fraction
Genes (9): F5, F11, F8, F10, F3, F9, F12, ATP5PF, F2

Column: 12906_2025_Article_5018.nxml-Table_2-Fraction
Genes (9): F3, F7, F10, F11, F2, F5, F12, F9, F8
